Paper: PMC8039296
Gene lists read by software from the paper's tables and supplementary files (Rummagene). Names were converted to human gene symbols, whatever the organism studied; row order is not kept.

Column: fneur-12-630221.nxml--Gene
Caption: genes that have been previously linked to MS, BSP, and OMD are shown in **Table 1**  The susceptibility genes of MS, BSP, OMDTHAP1TOR1AGNALCACNA1AREEP4TOR2AATP2A3HS1BP3GNA14DNAH17, TRPV4, CAPN11, VPS13C, UNC13B, SPTBN4, MYOD1, and MRPL15ANO3BDNFATXN8DRD5CYP1A2ADORA2ASYNE1CIZ1ARSG
Genes (18): REEP4, CYP1A2, ATXN8, SYNE1, TOR1A, CIZ1, GNA14, TOR2A, ADORA2A, GNAL, HS1BP3, THAP1, DRD5, ATP2A3, BDNF, ANO3, ARSG, CACNA1A
